Source: Rummagene, which extracts columns of genes from supplementary tables. Genes are given as human symbols even where the study used another organism, and not in the table's order.

Genes (83): CASK, FSCN2, ZXDB, PDK3, TP53RK, GABRQ, STK26, YIPF2, KPTN, CACNG4, EXOC3L2, ZNF780B, CCR10, BRCC3, SLC26A11, VPREB3, DEDD2, APPBP2, RADX, RAD23A, RTN4R, NECAB3, WDR44, STMN3, FARSA, ATP6V0A1, IRGQ, NPTX1, TULP2, SYT4, SUMO3, OTUD5, FITM2, XIAP, CACNG8, SHFL, NOP56, NUP50, BOLA2, ZNF519, LENG9, NETO1, ATP6V0D1, PFAS, EIF2S3, CHGB, ZNF430, TBC1D16, TNFSF9, SYNGR1, TTLL1, SREBF2, PRDM15, HES7, ADARB1, ELAVL3, GRIK1, TANGO2, ZCCHC12, ZBTB7A, ZNF385C, FBXW9, RRP1B, MAP3K14, MAGEE1, ZFY, USP51, CTXN1, LARGE1, ZNF512B, TUBG2, HNRNPL, C20orf202, PI4KA, XBP1, BRSK1, CABLES2, AIRE, SYN3, ZNF582, ZNF331, SYNJ1, VAMP2
Column: elife-70779-fig8-data2.xlsx-Raw_enrichment_results-Unnamed_2061
Caption: of the adjusted p-value of each term. See also Figure 8—source data 1 and **Figure 8—source data 2**  Enrichment results of the genes in the consensus module (colored ‘turquoise’)

Genes (82): KCNH4, CREB3L3, CFAP410, TIMM29, COASY, SIRAL2, CCR10, CALR, GID8, TNPO2, SETBP1, ANGPTL6, ZNF714, SLX9, NAPA, NSDHL, MCAT, ARHGEF9, NACC1, MAP1LC3A, CNTNAP1, RPTOR, ESCO1, SMIM45, MGAT3, ECSIT, KRABD4, LHB, RTN4R, PTPRA, NLRP2, PDK3, LANCL3, ZCCHC12, TOM1, CTCF, DNAJC28, ZNF222, PGRMC1, TCEA2, ENDOV, ZNF667, PCBP3, MYADM, ATRX, SNAP29, SULT1A4, HS6ST2, PFAS, SULF2, DNAJC5, MARK4, RANGRF, ELAVL1, TFE3, CRHR1, ADORA2A, ZNF74, LARGE1, ARHGDIA, MBOAT7, SNPH, SERINC3, ZNF780A, TIAM1, PDXK, PTGR3, CACNG1, DHDH, SLC37A1, SGSH, KREMEN1, SPIN2B, TENM1, BCAS3, GSK3A, IL11, TMLHE, RINL, PRPS1, TRMT6, MCOLN1
Column: elife-70779-fig8-data2.xlsx-Raw_enrichment_results-Unnamed_2062
Caption: of the adjusted p-value of each term. See also Figure 8—source data 1 and **Figure 8—source data 2**  Enrichment results of the genes in the consensus module (colored ‘turquoise’)

Genes (84): SULT4A1, SEPTIN3, SPRY3, METTL2A, RTBDN, XK, LILRB5, COL6A1, RDH13, NDEL1, HPRT1, KCNB1, GNRH2, AMER1, ZSWIM4, RAD23A, ICAM5, SCARF2, PNMA3, TRPM2, RASL10A, ZNF441, SPPL2C, MAFG, PKIG, STEEP1, ARHGEF9, UBE2S, SIRPA, ERCC2, CCDC120, CNTNAP1, LANCL3, CAMSAP3, PGRMC1, NPIPB12, GATD3, NPTX1, HUNK, ZNF493, GSS, CACNA1I, MAP3K10, ADAMTS10, BMP2, OPRL1, SLC26A11, ZNF74, OCRL, CIC, ZNF223, CARMIL2, ARK2N, CHRNA4, SMARCA4, ZFP28, RPS6KA6, PSMD12, ATP6V0A1, RANGRF, ZNF541, GALR1, TOM1, BECN1, GART, BAIAP2, LHB, UTY, LIN7B, P2RX6, SLC9A7, WDR4, PRKCG, GPC3, ADARB1, ANKRD24, ZNF512B, ACSL4, SLC35D4, RASD2, FBXO27, GTSE1, MLX, UPB1
Column: elife-70779-fig8-data2.xlsx-Raw_enrichment_results-Unnamed_2063
Caption: of the adjusted p-value of each term. See also Figure 8—source data 1 and **Figure 8—source data 2**  Enrichment results of the genes in the consensus module (colored ‘turquoise’)

Genes (83): LIN7B, CCDC106, ZNF470, C19orf73, ARSG, ZNF285, FTCD, POLR1G, MYADML2, PABIR2, FSD1, KCNE2, CERK, PNMA6A, ZNF69, MAST1, SAMD10, EPS8L1, ZGLP1, SUMO3, KCNQ2, ADSL, MYH10, MMP24OS, PKNOX1, ENDOV, CLEC4G, COASY, AP1B1, TLK2, PTGES3L, RIMS4, HPRT1, AVP, ZNF317, MIS18A, LOC102724200, RASD2, TCF20, RETREG3, PVALEF, ARK2C, STEEP1, AIRE, PAFAH1B3, XK, TMEM191C, ZSWIM9, LENG9, KPNA2, SLC25A14, NDEL1, PARD6A, AMER1, MAZ, RPTOR, TMX4, APOOL, PCBP3, WDR45, CACNG7, BECN1, ZNF91, RNF113A, KLHL22, PTGIS, PAK3, KCNG2, NACC1, LRFN1, SPC24, ZC4H2, TTC9B, CDK16, SCARF2, GRK3, PNPLA5, RMC1, DYNLT3, PALM3, FOXRED2, PDYN, MAPT
Column: elife-70779-fig8-data2.xlsx-Raw_enrichment_results-Unnamed_2064
Caption: of the adjusted p-value of each term. See also Figure 8—source data 1 and **Figure 8—source data 2**  Enrichment results of the genes in the consensus module (colored ‘turquoise’)

Genes (82): PABIR2, PNPLA3, CACNG8, ZNF675, CACNG2, C19orf73, FARSA, NOTUM, NPTX1, SMIM17, RTL8B, GFOD2, RUNDC1, BAIAP2, PPFIA3, MCHR1, MYH10, NKRF, RCVRN, YWHAB, ZC3H12B, URB1, ZNF180, PRR19, ZNF878, TCEA2, LRRC37A, NEFH, ZNF711, LOC102724594, IER2, ZNF559-ZNF177, U2AF1, FDX2, CFAP410, PPP1R12C, PNMA6F, FSCN2, PLCB1, FOSB, NLRP2, STK35, COL6A1, ASB12, MLX, PRKACA, B4GALT5, TUBG1, ARHGAP36, UBOX5, PRRT2, ARSG, DYNLT3, PI4KA, TMEM143, EEF1A2, RRP7A, CCNP, ADARB1, TBC1D22A, RAB3D, TRPC5, SSTR2, PCNT, CHAF1B, SLC66A2, ANKRD29, PTGES3L, SEZ6L, TGFBR3L, KLHL22, MAGIX, MMP24, TMEM255A, EPN1, ACE, USP11, TIMM50, UBE2L3, MPND, TSPAN7, ST8SIA5
Column: elife-70779-fig8-data2.xlsx-Raw_enrichment_results-Unnamed_2065
Caption: of the adjusted p-value of each term. See also Figure 8—source data 1 and **Figure 8—source data 2**  Enrichment results of the genes in the consensus module (colored ‘turquoise’)

Genes (83): GP6, AR, GAS7, KCNH6, PDE4A, SLC17A7, RETREG3, TTC39C, SYNGR4, FTCD, MBOAT7, SSTR2, KCTD17, CASK, SPATA2, LAMP5, SAMM50, ZFP92, ASPHD2, RTN2, SEPTIN6, SELENOV, ZC3H12B, RRP1B, ZNF563, STMN3, RTL8C, RBM11, SIM2, PPFIA3, ZNF835, PVALEF, THOC5, RCVRN, TOMM34, ZSCAN5B, RPTOR, COG1, SEMA6B, SNAPC2, LRRC37A2, CHM, CDIPT, STK26, RBFA, SUMO3, HDHD2, FASTKD5, ZNF41, IL17RA, SYP, SYT5, MEGF8, ZNF681, SMIM10L2B, PTPRA, SYNJ1, THAP11, PVR, TUBG2, ZNF426, VAT1, PLPPR2, RUNDC1, PACSIN2, ARHGDIA, PI4KA, TSPAN7, PLD3, YPEL1, PVALB, SLC25A17, CALR, OPRL1, GRIA3, TAFA5, RAC3, KLHL13, CACNA1A, SNAP29, UQCC1, ADGRL1, PCBP3
Column: elife-70779-fig8-data2.xlsx-Raw_enrichment_results-Unnamed_2066
Caption: of the adjusted p-value of each term. See also Figure 8—source data 1 and **Figure 8—source data 2**  Enrichment results of the genes in the consensus module (colored ‘turquoise’)

Genes (82): FSCN2, UPF3B, SCO1, RAB37, HIPK4, BCAS4, ST13, ELFN2, EDC4, ADNP2, VAT1, MAFG, ATP2B3, CABYR, BAIAP2, WDR44, CCR10, MAPK1, ZNF726, ZSCAN5A, SCAF1, AVP, RAD23A, XIAP, HPS4, OPA3, GAS7, SERPIND1, LOC102724594, ELAVL3, ALG12, LZTS3, TOMM40, CCDC47, GPC3, ARL17A, CTIF, SLX9, ATP6AP2, DNAJC5, ZNF562, SLC9A7, GRIN2D, PAK5, TUBG1, P2RX6, HLCS, SPAG4, NAP1L3, RTL6, CNFN, PCNT, SLC1A6, EPS8L1, SMIM10L2A, SEZ6L2, PDXK, ZSWIM4, SMIM10L2B, TMEM121B, NRIP1, CDKN2D, PEG3, PTPRS, SYN1, KCNS1, NIPSNAP1, KCTD17, TTLL1, PPP1R3F, COG1, COL6A1, ELAVL1, EID2B, PJA1, LILRB5, PPP6R1, NBR1, DHPS, IFNAR1, DUS1L, AR
Column: elife-70779-fig8-data2.xlsx-Raw_enrichment_results-Unnamed_2067
Caption: of the adjusted p-value of each term. See also Figure 8—source data 1 and **Figure 8—source data 2**  Enrichment results of the genes in the consensus module (colored ‘turquoise’)

Genes (82): DDRGK1, PIN1, RNF113A, ADPRM, KCTD13, USP27X, RAB37, MN1, CDK16, PRMT1, DNAJB7, SPTBN4, DDX28, BECN1, ZNF667, ADARB1, NACC1, PJA1, DCAF12L2, RBM12, TTC3, PDXP, ADAMTS10, NSF, NLRP2, PALM3, SLC7A4, CYTH2, AKAP8, ZCCHC12, DNAJC28, CLPTM1, TMPRSS6, IL17RA, ARHGDIA, PPP1R12C, GH1, PPM1F, UBOX5, SMIM10L2A, FAM133A, MCAT, DYRK1B, NUP50, FASN, RBM11, FTSJ1, CASK, ZNF749, TUBG2, ARL4D, MOV10L1, PVALEF, CARM1, GATD3, FTCD, ZNF512B, FBXW9, TINCR, PHLDB3, DYM, SYS1, C2CD4C, ZNF521, SLC9A6, PNCK, BRSK1, QPCTL, FADS6, NF2, ANKEF1, NBR1, PEX26, ZNF653, ADNP, NOTUM, USP25, SNAP29, RTL8B, VSTM2B, NALF2, SCO1
Column: elife-70779-fig8-data2.xlsx-Raw_enrichment_results-Unnamed_2068
Caption: of the adjusted p-value of each term. See also Figure 8—source data 1 and **Figure 8—source data 2**  Enrichment results of the genes in the consensus module (colored ‘turquoise’)

Genes (82): ZNF317, CCR10, CLCN5, KCTD2, DOC2A, C19orf12, NRIP1, PANX2, ANKRD54, TMEM191C, PSMC4, IL11, PGRMC1, RHOXF1, NALF2, IER2, FADS6, AIRE, PDZD4, CHODL, PORCN, CSNK1D, KRABD4, DLG3, PCBP3, SYT5, DUSP3, DNAAF9, FASTKD5, LTBP4, ZFP28, FSCN2, TAF4B, MOCS3, PIGT, ZNF575, RTL8C, SHC2, SAFB, RDH13, RAC3, SAMD10, SHFL, DIAPH2, YIPF2, ADPRM, SMARCA1, ESRP2, GEMIN7, TMEM121B, TTLL12, LIPG, SCN4A, TUBA8, PRKACA, PTGES3L, PITPNB, TNPO2, SIRAL2, DYRK1A, SPATC1L, GNAZ, CABP7, DMWD, EPB41L1, SSTR3, ECSIT, LMTK3, WNT3, FGF13, ZNF549, MAP2K4, ARL4D, SLC7A4, MAFG, SLC9A6, WIZ, GART, CPT1C, L3MBTL2, SNAP25, ZNF41
Column: elife-70779-fig8-data2.xlsx-Raw_enrichment_results-Unnamed_2069
Caption: of the adjusted p-value of each term. See also Figure 8—source data 1 and **Figure 8—source data 2**  Enrichment results of the genes in the consensus module (colored ‘turquoise’)

Genes (82): FOXK2, PCDH19, CACNA1A, ISM1, RTBDN, XBP1, KCTD1, ARMC7, DENND6B, C1GALT1C1, UBE2S, ZNF470, TLCD3B, KCTD2, PLA2G15, SYN1, ICAM5, NUMBL, ARHGDIA, SMIM10L2B, HSD11B1L, KCNG1, LDOC1, NUDT10, FGF13, XRCC1, ZNF780B, DUS1L, MYO5B, XPNPEP2, MPP3, LRRC37A3, PPP1R37, ZNF441, DLG3, TMEM191B, ZMYM3, TMEM191C, COL6A1, AP2A1, EIF3L, TIMM29, TCEA2, DUSP3, EPS8L1, ZNF416, L1CAM, DDRGK1, EBP, MYADML2, DLGAP4, CNTNAP1, PPP6R1, KCNJ6, MYPOP, NCAM2, ARHGAP44, NKRF, OR7D2, CCDC157, RANGAP1, CCNE1, MADCAM1, WFDC2, RUNDC1, PEX26, ADGRL1, SULT4A1, SULT2B1, SLC9A7, PCNT, USP25, ELFN2, CFAP410, MAP2K4, AP1M1, UBE2L3, ATRN, RPRML, BCR, SLC5A3, GTSE1
Column: elife-70779-fig8-data2.xlsx-Raw_enrichment_results-Unnamed_2070
Caption: of the adjusted p-value of each term. See also Figure 8—source data 1 and **Figure 8—source data 2**  Enrichment results of the genes in the consensus module (colored ‘turquoise’)

Genes (81): ACOT8, SEPTIN6, ADISSP, CDH2, EGLN2, SPHK2, TBC1D25, CSTF2, VAT1, ZC3H7B, NDRG3, NHSL2, CERK, B3GALT5, SBF1, CDK16, SLC16A8, APP, EPS15L1, BRSK1, ZNF559-ZNF177, SMARCA4, UBE2L3, SPATC1L, ANKRD54, YPEL1, KREMEN1, ZIK1, MPP2, MBD1, PNPLA5, MAST1, NPEPPS, NOVA2, SUMO3, FTSJ1, NKPD1, ARHGAP44, RNF215, FASN, TUBA8, OPRL1, ARMC7, ZNF780A, SMIM17, MAFG, NUDT11, LONP1, SMIM10L2A, DNAAF9, MAPK3, CHODL, MPP3, DGCR6, DNASE1L1, ATF5, BECN1, NOTUM, MAGEC3, JPT1, RAB40B, TSHZ3, ZSWIM4, SLC1A6, CHAF1B, HCN2, ZNF628, SLC7A6, VPREB3, ZGLP1, UTP14A, ATP9A, GRIA3, IL17RA, RGS9, ZMYM3, PPP1R12C, ZNF69, ELAC2, IRGQ, NDUFAF5
Column: elife-70779-fig8-data2.xlsx-Raw_enrichment_results-Unnamed_2071
Caption: of the adjusted p-value of each term. See also Figure 8—source data 1 and **Figure 8—source data 2**  Enrichment results of the genes in the consensus module (colored ‘turquoise’)

Genes (81): FARSA, DSN1, ADAMTS5, SLC25A14, XIAP, MAP3K10, SYT5, LOC102724594, SPC24, ATP6AP1, MAGED1, JPT1, PNPLA3, PALM3, ZNF878, BLOC1S3, DBP, SIM2, NOTUM, MACROD2, CACNG5, KPNB1, RAC3, NCAM2, UPF3B, ZNF134, PTGES3L, IGSF5, CDC25B, CSNK1D, RTL5, FDX2, ELAC2, TRMT2B, TBCD, CCDC106, COX10, PORCN, AKAP8, ATP1A3, TMEM121B, MAPK8IP2, WDR13, ZNF426, MLLT1, B4GALT6, PCNT, GGA3, LSM12, NBR1, ADISSP, TBC1D22A, ZNF48, RASL10A, ZSWIM3, SEC14L4, PRMT7, MAPK1, PPP5C, EIF3L, SLX9, TMEM184B, IL11, TMEM191B, MPP2, DGCR2, SLC35E1, SLC2A11, USP11, ZNF473, ZFP64, CSDC2, POLRMT, ANKRD27, ZNF835, SKA1, FGF13, YPEL1, NHSL2, AFF2, LYPD5
Column: elife-70779-fig8-data2.xlsx-Raw_enrichment_results-Unnamed_2072
Caption: of the adjusted p-value of each term. See also Figure 8—source data 1 and **Figure 8—source data 2**  Enrichment results of the genes in the consensus module (colored ‘turquoise’)

Genes (83): DGCR2, ARL4D, CA11, FOXK2, FGF22, CALR, ZNF689, HEMK2, MAPK1, BRSK1, TTC9B, GRB2, WIZ, DYRK1A, RTL5, SRC, RUNDC1, RAC3, TSHZ2, IDS, IL17RA, MEI1, GGA3, DUS1L, CITED1, ADARB1, KCNJ4, SMPD3, RBM11, ZNF551, ZNF45, EBP, DCC, TENM1, EPN1, COX10, CLTCL1, HS3ST3B1, TDRD12, HS6ST2, GRIK5, PEX26, KCNC3, PRKACA, AP5S1, ADORA2A, TAFA5, GAREM1, TMEM255A, ZNF335, UBE2S, MARK4, FAM156A, APP, CYP24A1, PSPN, PPM1F, PCSK1N, TIMM8A, ZNF562, PCP4, ZNF41, PDE4A, SLC16A8, PNMA8C, FLRT3, TBKBP1, PLPPR2, GDI1, SHANK3, SAMM50, SLC35E4, QTGAL, CDC25B, MED26, LDOC1, LSM12, CACNG4, AP1B1, ASPDH, G6PC3, PEG3, DHPS
Column: elife-70779-fig8-data2.xlsx-Raw_enrichment_results-Unnamed_2073
Caption: of the adjusted p-value of each term. See also Figure 8—source data 1 and **Figure 8—source data 2**  Enrichment results of the genes in the consensus module (colored ‘turquoise’)

Genes (83): MAGEC3, ELAVL3, PARVB, SYN1, UBL4A, PALM, AP1M1, FUT1, ZSCAN5B, ZNF671, PPM1F, ZNF628, CLTCL1, TMEM185A, ARMCX2, DUS1L, SMARCA1, FGD1, RAB40B, SREBF2, CCNP, BLCAP, CHIC1, RAD23A, TBC1D25, DOK5, ADGRL1, PNMA8A, SEPTIN5, HS3ST3B1, PLCXD1, PRDM15, PCBP3, NEFH, UPB1, FAAP24, MBD2, ZNF574, TUBA8, NRIP1, LRRC4B, GRB2, TMEM38A, IGSF5, EVPL, C1GALT1C1, JOSD1, DUSP3, PIN1, MRPL10, ASXL3, CITED1, HDAC5, ZNF222, CYP24A1, ZFP90, AP5S1, ERCC2, CFAP119, VAT1, CCT8, BAIAP2L2, GNAZ, GPC3, FASN, OSBP2, SLC35A2, TMEM121B, PANK2, SLC25A41, FBXW9, KPNA2, SLC12A5, ZNF286A, CLUL1, CDKN2D, ZNF304, GARIN5A, G6PC3, ALG12, PCSK2, UBE2S, ADAMTS5
Column: elife-70779-fig8-data2.xlsx-Raw_enrichment_results-Unnamed_2074
Caption: of the adjusted p-value of each term. See also Figure 8—source data 1 and **Figure 8—source data 2**  Enrichment results of the genes in the consensus module (colored ‘turquoise’)

Genes (84): EPS15L1, DOK5, SHFL, ARSG, PIM2, PABPC1L2B, CDH3, ZNF286A, CDH22, RNF24, ZNF749, WDR7, ASMTL, COL6A1, TBCD, CCDC106, POLR1G, TNFRSF13C, VSTM2L, TIAM1, PLD3, SLC25A23, DEDD2, ZSCAN1, KLK7, PANK2, BCR, TMEM191B, CSNK1D, GALR2, FASN, SP6, RTL6, TULP2, TMEM184B, ZNF280B, SLITRK4, TFF3, ZSCAN5A, GNB1L, THOC5, NOL4, BEX5, CARM1, PNMA8B, OCRL, ASPDH, HROB, FBXL19, MAGEH1, NACC1, PEX26, XIAP, SLC1A6, HSFX1, WDR13, HDAC5, ZNF223, MOV10L1, GPATCH1, SLC16A2, G6PD, HEMK2, CBLN4, TNPO2, FTSJ1, RAB27B, TTC19, CHODL, MISP, PRDM15, PABIR2, NBR1, GRK3, SEPTIN5, EIF4ENIF1, ADCYAP1, MPP3, ZNF628, BFSP1, ZNF653, EVPL, OCEL1, NPTXR
Column: elife-70779-fig8-data2.xlsx-Raw_enrichment_results-Unnamed_2075
Caption: of the adjusted p-value of each term. See also Figure 8—source data 1 and **Figure 8—source data 2**  Enrichment results of the genes in the consensus module (colored ‘turquoise’)

Genes (85): CBLN4, CBX6, PISD, CCDC106, TFF3, EPN1, VPREB3, TP53RK, ARL4D, MAPRE2, WDR7, AKAP8, GNAZ, TANGO6, FOXK2, GALR2, ZNF667, TUBA8, YIPF2, WDR88, NUP50, PABPC1L2A, CALM3, TMSB15A, PCSK1N, MOSPD1, RNF157, PLPPR3, PNPO, MAST1, HROB, SYT3, BABAM1, ZNF526, FOSB, GNB1L, RLIM, ZSCAN18, RTL10, ZNF416, SLC32A1, PORCN, CD99L2, ADRA1D, STX1B, SEPTIN3, DGCR6, MAMLD1, FTCD, OTUD5, ASB16, CSNK1D, RWDD2B, USP51, LPIN2, NF2, NCAM2, SEZ6L, SSTR2, LHB, STS, XPNPEP2, SLC24A3, RNF24, CENPV, ZNF235, QTGAL, PANX2, IER2, SLC35E1, HUNK, ANGPTL6, TUBB4A, HIPK4, ECSIT, MPP2, AURKA, TTC19, DCAF12L2, ST8SIA3, SLC37A1, IKBKG, AFF2, KCNJ4, IGLON5
Column: elife-70779-fig8-data2.xlsx-Raw_enrichment_results-Unnamed_2076
Caption: of the adjusted p-value of each term. See also Figure 8—source data 1 and **Figure 8—source data 2**  Enrichment results of the genes in the consensus module (colored ‘turquoise’)

Genes (85): KCNB1, PRNP, CFAP61, ZNF329, INO80C, DGCR2, ZIK1, LSM12, ADCYAP1, COG1, ST8SIA3, PRR15L, TMEM191B, SPATC1L, ZNF441, SIRAL2, MIS18A, BCR, ADORA2A, TIMM29, DEPDC5, RAB40B, ZFP28, TCF20, ASPHD2, TMUB2, LRP3, AKAIN1, VSIG10L, ZNF233, ASB16, AZU1, MED26, ABHD8, RTN2, CBX7, CD99L2, GABRQ, FOXK2, RNF157, JOSD1, DENND6B, WDR4, UTP14A, ADRA1D, CENPV, ZSCAN5A, AURKA, SPIN3, TOP1, ARVCF, CABP7, GSK3A, PIM2, MCOLN1, SHROOM2, WIZ, TMEM185A, NEDD4L, PRPSAP1, DUSP3, ARMCX5, ZNF287, SPTBN4, SLC37A1, SHANK1, FARSA, DACT3, PCSK1N, RTL8B, CACNA1A, TIAM1, CHIC1, RTL10, EPN1, HAS3, KCND1, NEXMIF, SMARCA1, ICAM5, DKC1, APP, CSTF1, LIN7B, ZNF668
Column: elife-70779-fig8-data2.xlsx-Raw_enrichment_results-Unnamed_2077
Caption: of the adjusted p-value of each term. See also Figure 8—source data 1 and **Figure 8—source data 2**  Enrichment results of the genes in the consensus module (colored ‘turquoise’)

Genes (85): UBE2O, TBCD, PTGIS, PKNOX1, GABRQ, PTPRT, SMARCA4, SBF1, SGSM1, SLC23A2, OPA3, GRIPAP1, HUNK, OTUD5, RAB37, KLK5, RRP7A, CALR, MED16, RAB40B, RTL8C, CSTF1, LPIN2, PCNT, SLC39A6, G6PC3, MPP3, DDA1, ZNF544, ZGLP1, NEDD4L, GPRASP1, ZNF470, CIC, TANGO2, PPP2R1A, GPI, NSDHL, CHTF8, SLC35A2, ZNF582, ZNF69, ADAMTS5, SYNGR1, RAE1, INSM1, ZNF530, PRNP, YWHAH, DNAL4, CCDC188, ZNF287, RNF215, MPP1, MSL3, SLC2A11, PRSS8, GRP, C19orf73, TMUB2, STRN4, ZSCAN5A, WDR4, NFE2L1, SPIN2B, LTBP4, AP1M1, TMEM38A, ZDHHC15, CCDC144A, EPB41L3, DGCR6, CAMSAP3, ATXN7L3, URB1, SLC25A14, CLTCL1, ZNF285, HPS4, OCRL, ZSWIM4, GTSE1, HSFX1, PRPSAP1, SLC16A2
Column: elife-70779-fig8-data2.xlsx-Raw_enrichment_results-Unnamed_2078
Caption: of the adjusted p-value of each term. See also Figure 8—source data 1 and **Figure 8—source data 2**  Enrichment results of the genes in the consensus module (colored ‘turquoise’)

Genes (83): SLC23A2, BRCC3, SIN3B, PKNOX1, QPCTL, UTP4, ZXDB, ZNF667, HDAC5, MAPK8IP2, FKRP, PACSIN2, ZNF610, CABIN1, PMEPA1, PIM2, ZNF134, SEC14L4, CYGB, NSDHL, MOCOS, CD99L2, MC4R, CCT8, SMIM17, ARHGAP36, MAGEE2, CERK, MGAT3, CDS2, MIS18A, IL17RA, PRPS2, GTPBP3, NUMBL, PPFIA3, PRSS36, CCDC144A, GRP, PLD6, RTN4R, FADS6, TBCD, GRK3, PAFAH1B3, ZNF229, NAPB, PRKACA, SMIM10L2B, SEPTIN5, U2AF1, FDX2, MPP2, ZSCAN22, ATXN7L3, PNMA3, MN1, EPS15L1, TMEM200C, DGCR2, NPTXR, QTGAL, STK26, RAD23A, KLK7, UBE2O, TFE3, AKAIN1, RUNDC3A, SPATA2, PDCD2L, GPRASP2, R3HDM4, CLEC4G, GRIPAP1, TCP10L, RLIM, FAM209B, ZNF878, RFPL2, SPC24, UBE2Z, L3MBTL1
Column: elife-70779-fig8-data2.xlsx-Raw_enrichment_results-Unnamed_2079
Caption: of the adjusted p-value of each term. See also Figure 8—source data 1 and **Figure 8—source data 2**  Enrichment results of the genes in the consensus module (colored ‘turquoise’)

Genes (82): ADORA2A, FLCN, PLD6, KLK10, SLC35E4, DMWD, NPAS1, RNF152, FAM171A2, SYNDIG1, RUNDC3A, NIP7, TOX2, TRIM72, PRR36, PRRG3, UNC13A, SMIM10L2A, RAB22A, PDE4A, RRP1B, MXRA7, ZNF528, SYNJ1, SCARF2, GPRASP3, ARVCF, TTLL1, ADCYAP1, NACC1, CLTCL1, KISS1R, ADGRL1, KCTD2, PNMA6A, FHOD3, EPB41L3, LSM12, TBC1D22A, CCDC120, SYN3, CBX6, SHANK3, PTPRM, ZNF835, MC4R, TIAM1, ZNF181, TFE3, ZFP28, DHPS, PNMA3, TRAPPC2, OCEL1, RAB39B, OTUD5, RAE1, PRR19, EGLN2, PITPNB, SLC35E1, SCAF1, ZNF584, QTGAL, CHGB, HS6ST2, MIEF1, HROB, ATRX, ARHGEF9, BCAS4, URB1, STK26, SEZ6L, TMEM121B, ZDHHC15, RAB3D, CYGB, ZNF180, ZNF551, CDS2, PHOSPHO1
Column: elife-70779-fig8-data2.xlsx-Raw_enrichment_results-Unnamed_2080
Caption: of the adjusted p-value of each term. See also Figure 8—source data 1 and **Figure 8—source data 2**  Enrichment results of the genes in the consensus module (colored ‘turquoise’)

Genes (81): VAPB, PLPPR2, ZNF324B, PEX26, HUNK, PEG3, POLR2E, RNF152, ADNP, FLCN, MCAT, TOM1, CDKN2D, TMEM145, APMAP, PDXK, TANGO2, JMJD6, GRIPAP1, KLHL22, HS6ST2, MXRA7, MED9, TMLHE, ZNF30, ZNF470, TGFBR3L, SEPTIN5, ZNF28, SLC1A6, OSBP2, TAFA5, CYP2A6, AMER1, CCDC120, SLC9A6, ACR, MAP1S, PI4KA, TMEM200C, MAGEE1, ASPHD2, GABRA3, ADCYAP1, WDR45, LPIN2, CBX7, PVR, CELF4, ARMC7, TMUB2, XBP1, PNMA6F, RAB12, MYPOP, IGLON5, MEIOC, PRMT1, CACNA1I, BBC3, PYDC1, RAB22A, PGK1, IFNAR1, TRMT6, TNFRSF11A, NXPH3, FBXW9, ZNF154, ATP2B3, AP1S2, G6PC3, GPC3, UPB1, BEX1, MED26, FAM171A2, BABAM1, CACNA1A, FITM2, TMED6
Column: elife-70779-fig8-data2.xlsx-Raw_enrichment_results-Unnamed_2081
Caption: of the adjusted p-value of each term. See also Figure 8—source data 1 and **Figure 8—source data 2**  Enrichment results of the genes in the consensus module (colored ‘turquoise’)

Genes (83): MAGIX, SYAP1, SYT4, PNCK, MED9, HPRT1, MEIOC, HPS4, NSDHL, SNAPC2, CACNG2, VAPB, ELAVL3, INSL3, SPOP, KREMEN1, CPT1C, GATD3, ATP2B3, TMEM38A, JMJD6, VSIG10L, PTPRM, BMP2, ZNF468, TUBA8, ZC4H2, PGK1, ATXN7L3, RAI1, CDH7, AP1M1, SMIM17, DNAJC28, PLCXD1, TTPAL, MEIS3, FGF13, MIS18A, DBF4B, TERF2, CCDC188, AKAIN1, PI4KA, NOVA2, TNPO2, MEGF8, ZSWIM4, ENTPD6, ADSL, ABHD8, ZNF749, MGAT3, ZNF843, LPIN2, CYP2A7, GPC3, SNAP29, HDAC5, ZNF671, TFE3, GNAS, LRRN4, RPS6KA6, INPP5J, SGSM1, WDR45, GNB1L, ALG12, CARM1, MOCS3, ZNF324, TTLL12, MFSD11, PEG3, JPT1, CBARP, MTCL1, DMKN, TCEAL1, SPRY3, TOMM40, RELCH
Column: elife-70779-fig8-data2.xlsx-Raw_enrichment_results-Unnamed_2082
Caption: of the adjusted p-value of each term. See also Figure 8—source data 1 and **Figure 8—source data 2**  Enrichment results of the genes in the consensus module (colored ‘turquoise’)

Genes (81): CCDC120, TMX3, ADAM11, TOM1L2, KCNN1, PKIG, RBBP7, DBF4B, PNCK, MGAT5B, ASMTL, AR, EDN3, URB1, HDX, ZNF835, GRK3, PALM3, MOV10L1, RUNDC3A, GGA3, ZNF304, PDZD4, KCNG1, MFSD11, FAM117A, MIEF1, SETBP1, SLC8A2, SIN3B, TNFRSF11A, ZNF653, RPS6KA6, RAI1, MPPED1, HAS1, PYGB, PPP5C, RAB12, ZNF845, B9D2, ZNF587B, RTN4R, DDA1, UPK1A, RTBDN, SYP, MOSPD1, AP2A1, SNAP29, AIRE, RALBP1, CLPTM1, PLCB1, DRG1, AFF2, KCTD17, CNFN, HROB, DLGAP1, PNMA6A, ZNF549, RAB9B, GART, CTXN1, RTL10, EFNA2, ZBTB45, RASL10A, HPRT1, P2RX6, YIPF2, EPB41L3, TMEM191B, SLC5A2, TMX4, EPS15L1, NOB1, MN1, L3MBTL2, MAGIX
Column: elife-70779-fig8-data2.xlsx-Raw_enrichment_results-Unnamed_2083
Caption: of the adjusted p-value of each term. See also Figure 8—source data 1 and **Figure 8—source data 2**  Enrichment results of the genes in the consensus module (colored ‘turquoise’)

Genes (82): WDR45, PNMA8A, ZNF416, TOM1L2, ASB16, RALBP1, DOK6, VAPA, TMEM200C, PROSER3, EFTUD2, ZNF711, MAST3, LAMP5, ATP9A, ATP1A3, PLCB1, GRB2, ASMT, PNMA6F, HDX, APC2, ARK2N, USP9Y, FAM171A2, SLC5A3, AKAIN1, NAPA, EIF4ENIF1, SLC35E1, PJA1, LSM14B, CACNA1I, OCEL1, RANGAP1, ZNF749, MAST1, KAT7, ARVCF, ATF5, P2RX6, ELFN2, ADAMTS10, RTL8B, SYP, ZNF814, REPS2, ZCCHC2, ECSIT, CFAP410, CACNA1F, ADAM11, DGCR6, SULT4A1, SEZ6L, TIMM29, SYNJ1, GTPBP3, SLC7A4, AP1B1, ZNF74, TMEM185A, PABIR2, PRKACA, ZCCHC18, PANX2, PITPNB, ZNF331, ZCCHC3, PHLDB3, GID4, L1CAM, GINS1, PEG3, TK1, PDZD4, MGAT5B, RUSF1, ZNF649, EXOSC6, GEMIN7, KCNK15
Column: elife-70779-fig8-data2.xlsx-Raw_enrichment_results-Unnamed_2084
Caption: of the adjusted p-value of each term. See also Figure 8—source data 1 and **Figure 8—source data 2**  Enrichment results of the genes in the consensus module (colored ‘turquoise’)

Genes (81): EFTUD2, SS18L1, ASPHD2, ZNF441, KRABD5, L1CAM, TMUB2, KCNE2, NEFH, MAGIX, EPB41L3, GRIK5, PNPLA5, DNASE1L1, PDXP, PGS1, ZNF575, ZNF473, ARSL, RADX, DEPDC5, ZFP92, ABHD8, ZNF615, ARHGAP28, DDX3Y, KIRREL2, ZNF541, CDH7, ARK2C, UNC13A, DIAPH2, PIK3R2, RTL8B, ADSL, SCARF2, DRG2, RTN4R, FARSA, NALF2, ZC3H7B, SLC7A4, ZFP64, AARS1, GID4, RIMS4, ADGRL1, VN1R1, NMT1, NHS, ZSCAN1, MEIOC, MED26, RTTN, PPP1R37, VAPA, CD99L2, PNMA8B, ITGA3, SLC9A6, PAK5, CACNA1F, TMEM191C, PLK5, SUMO3, XKR7, DENND6B, NAPG, OR7D2, ZIK1, TK1, EVPL, TRPM2, ZNF711, MYADM, PPP1R3F, DGCR2, XBP1, NRSN2, IFNAR1, SMARCA4
Column: elife-70779-fig8-data2.xlsx-Raw_enrichment_results-Unnamed_2085
Caption: of the adjusted p-value of each term. See also Figure 8—source data 1 and **Figure 8—source data 2**  Enrichment results of the genes in the consensus module (colored ‘turquoise’)

Genes (82): MYO15A, ZNF574, GALR2, ZMYM3, NAP1L3, DNASE1L1, XRCC1, TM9SF4, THOC5, TIMP2, TSHZ2, PPP1R3F, PDK2, UBE2L3, GNAL, CBLN2, SLC1A6, PTPRM, TRIB3, CALM3, PPP2R1A, PNPLA3, ZNF69, ZNF772, SLC25A17, LRFN3, REXO1, NMT1, SLX9, DDA1, RTL8C, PGS1, YWHAB, ACBD4, ZSWIM9, RAB3A, NUDT10, TMEM191C, ZNF74, TMEM200C, DRG2, ZSCAN18, ZNF559-ZNF177, HPS4, DBF4B, CALR, TMEM38A, GART, NSDHL, ST8SIA5, TMX3, YWHAH, ANKEF1, ATP2B3, RAI2, KCNC3, CACNG7, HRH3, ATXN7L3, ZNF530, STS, ANKRD54, ST3GAL2, CLTCL1, KLHL22, FHL1, TEF, PCDH19, NKPD1, KREMEN1, DOP1B, TBC1D8B, ZNF267, SYP, SUMO3, MAP1S, SNAP25, ATP6AP1, CHAF1B, PPP6R2, NAPG, SPC24
Column: elife-70779-fig8-data2.xlsx-Raw_enrichment_results-Unnamed_2086
Caption: of the adjusted p-value of each term. See also Figure 8—source data 1 and **Figure 8—source data 2**  Enrichment results of the genes in the consensus module (colored ‘turquoise’)

Genes (81): PDE4C, ZNF549, GTPBP3, DNMT3B, INSL3, RNF157, ZNF426, SIM2, HDHD2, AP1B1, UBE2L3, SEPTIN5, NONO, ZNF878, BLOC1S3, SNAP25, NUDT11, PTPRM, SYNE4, PNMA6A, GARIN5A, DACT3, RAB12, DEDD2, CANT1, KLF16, NDUFAF5, AKAP8, DESI1, GDI1, PI4KA, MN1, HEXIM1, FGF13, TP53TG3D, PNCK, GNAL, CACNG8, CABLES2, KCNE2, NIPSNAP1, TOMM34, RAD23A, IL34, ATP6AP1, RAB3D, EIF3L, CHMP1B, SAMD14, PRPS1, FAM133A, CLCN5, IRGQ, DOK6, CLCN4, SCML2, SBF1, PPP1R3F, ADAM11, CHAF1B, ZNF528, SRXN1, YPEL1, TMEM143, ALKBH5, SCARF2, NETO1, ZNF544, ACBD4, SAMM50, TIMP2, ST13, SIN3B, RUNDC3A, RFPL2, CSTF2, SMIM10L2B, ZNF134, MYO15A, ADARB1, DOK5
Column: elife-70779-fig8-data2.xlsx-Raw_enrichment_results-Unnamed_2087
Caption: of the adjusted p-value of each term. See also Figure 8—source data 1 and **Figure 8—source data 2**  Enrichment results of the genes in the consensus module (colored ‘turquoise’)

Genes (80): MIEF2, PRPSAP1, ISM1, WIZ, ASPDH, CD226, PCBP3, MBOAT7, DNASE1L1, YPEL1, MACROD2, EFTUD2, HEXIM1, NEFH, CANT1, CLIP3, GID8, NECAB3, SYN3, CDKL5, MEI1, CHMP1B, SMIM10L2A, MPPE1, UBL4A, ZFP92, NF2, RAB12, USP27X, PPP1R9B, UNC13A, GDI1, VAC14, SLC16A8, PAK3, OCEL1, PITPNB, CBLN4, NHSL2, PARVB, GSPT2, NUDT10, CBX8, CSNK1G2, SYNGR4, KCNN1, DIAPH2, SCRT2, MTCL1, CTIF, MCF2, NACC1, SSBP4, KLHL22, ZNF551, STRN4, ERVK3-1, LYPD5, VPS35, SNAP29, ALKBH5, KCNS1, ZNF416, TRMT2B, ZNF526, PLPPR2, ZNF563, HCCS, GNB1L, ZNF562, SIM2, MAPK1, HEXIM2, L3MBTL2, ZNF28, MAPK8IP2, EXOC3L2, ZNF407, FAM171A2, HLCS
Column: elife-70779-fig8-data2.xlsx-Raw_enrichment_results-Unnamed_2088
Caption: of the adjusted p-value of each term. See also Figure 8—source data 1 and **Figure 8—source data 2**  Enrichment results of the genes in the consensus module (colored ‘turquoise’)

Genes (80): CABP7, CBX4, RTL10, ZNF567, DHPS, LDOC1, FAM110A, TRPC5, ZIK1, HLCS, PIN1, GRIN2D, AURKA, P2RX6, BABAM1, UBL4A, ATP2B3, MSL3, ZNF154, BTBD2, CHRNA4, CBLN2, PI4KA, MPPE1, ZNF222, ERCC2, COL6A1, GSK3A, LENG9, MPP1, RANGAP1, LRRC4B, UBE2O, SHANK3, IER2, ORC6, TASP1, AFG3L2, ZNF468, PDHA1, HEXIM2, CALB2, MAST3, PTGR3, AP1M1, RBFOX3, MAP1S, DYM, RALBP1, FMNL1, FKRP, DYRK1A, TVP23B, MAP1LC3A, SHISAL1, XYLT2, ELL, ZNF584, MTCL1, ELAVL3, TIMM8A, ATP6AP1, XBP1, MIEF2, SYS1, PCDH19, PCSK2, RTL5, MEIOC, SREBF2, NUDT11, THOC5, RASD2, ACBD4, SLC9A6, CLCN5, MAPK1, TMEM184B, PPM1F, FAM156A
Column: elife-70779-fig8-data2.xlsx-Raw_enrichment_results-Unnamed_2089
Caption: of the adjusted p-value of each term. See also Figure 8—source data 1 and **Figure 8—source data 2**  Enrichment results of the genes in the consensus module (colored ‘turquoise’)

Genes (81): CACNA1A, EPS15L1, SNAP29, KREMEN1, SPATC1L, KCNJ6, ARVCF, PNCK, PIGT, PIK3R2, CSTF1, ZNF829, CEP76, AFF2, SACK1G, NIPSNAP1, NETO1, BRCC3, ZC3H7B, ARHGAP35, GDI1, CYGB, TNFRSF13C, KCNJ4, POLR1G, PPM1F, MAP3K14, GALR1, G6PD, ZNF280B, VAPA, CIC, RSPO4, FTCD, EPN3, SHFL, TVP23B, ASMTL, NUDT10, RTL6, ABHD8, HTR2C, FOXRED2, GPR173, FMNL1, CCDC157, ZNF530, GGT7, ZNF324B, FBXW9, GSPT2, HDIP1, DBF4B, GLA, TRMT2B, SH3KBP1, FGF13, INSL3, AFG3L2, ZNF671, POLR3F, SYT3, PRPS2, NDUFAF5, HEXIM1, LIPG, CYTH2, ZNF845, KCNQ2, CBX8, PHLPP2, RALBP1, TBC1D16, ZNF653, NLRP2, SLC7A4, CITED1, REX1BD, AP3D1, TTC3, ZNF223
Column: elife-70779-fig8-data2.xlsx-Raw_enrichment_results-Unnamed_2090
Caption: of the adjusted p-value of each term. See also Figure 8—source data 1 and **Figure 8—source data 2**  Enrichment results of the genes in the consensus module (colored ‘turquoise’)

Genes (82): RAE1, AFF2, CRHR1, IDS, JMJD6, PAFAH1B3, UBL4A, KLHL13, NETO2, RASL10A, VAPA, PCNT, SACK1G, EEF1A2, WFDC2, RSPH14, DYRK1A, ARMCX1, TMEM74B, ZNF280B, KCNG2, TMEM59L, JSRP1, SLC35E1, ECSIT, ASMT, TMEM191C, TEF, PDZD4, SEPTIN3, HEXIM2, PRDM15, RBBP9, ZNF585A, JOSD1, CACNA1G, CEP76, SGSH, MAGED4B, TANGO2, ZNF235, MYO5B, MACROD2, ZNF134, NF2, NUP50, SHANK1, ZNF814, ZFY, SEC14L4, NAPG, ZNF324, TNPO2, LMTK3, ZNF821, MAP7D2, GSS, DRP2, NUDT11, ZSWIM4, ZNF407, KCNN1, P2RX6, NPAS1, CHIC1, IKBKG, TSPYL2, CACNG2, MAP3K14, RAB3A, B9D1, CBX4, RDH13, TRAPPC2, DDA1, ANGPTL6, SEH1L, B3GALT5, ZNF331, SPATC1L, ADAM11, FOSB
Column: elife-70779-fig8-data2.xlsx-Raw_enrichment_results-Unnamed_2091
Caption: of the adjusted p-value of each term. See also Figure 8—source data 1 and **Figure 8—source data 2**  Enrichment results of the genes in the consensus module (colored ‘turquoise’)

Genes (81): MYADM, EFTUD2, ICAM5, ITFG1, GSPT2, MMP24OS, ZSCAN1, TMEM185A, FAM156A, RTN4R, SNPH, PCNT, SEH1L, TBC1D16, ZNF551, DESI1, MFSD11, GNAL, CA10, GLRA2, RTBDN, MED26, UBE2L3, RNMT, SLC26A11, SLC16A2, NPTXR, CABP7, FMNL1, G6PD, PDE4C, PPP1R12C, CRHR1, PCSK2, DKC1, PTGR3, KLK5, ZNF285, TIMM8A, WDR44, IGSF5, ZNF875, RSPH14, SEC14L6, PRR19, MAST3, MBD1, B9D1, ZBTB45, NEFH, ARMCX3, STMN3, SLC66A2, SULT2B1, SIRAL2, PMEPA1, EIF1AX, LINGO3, SLC37A1, PSMD7, GTPBP3, RRP7A, ACOT8, ZNF441, DNASE1L1, PVALB, NAPG, HSFX1, KCNJ6, ARSL, TMEM191C, RNF112, SPPL2C, RTN2, IL17RA, KLHL26, BBC3, PALM3, BCR, SEC23B, FGD1
Column: elife-70779-fig8-data2.xlsx-Raw_enrichment_results-Unnamed_2092
Caption: of the adjusted p-value of each term. See also Figure 8—source data 1 and **Figure 8—source data 2**  Enrichment results of the genes in the consensus module (colored ‘turquoise’)

Paper: PMC9005191 (part 141 of 167)
